Source: Rummagene, which extracts columns of genes from supplementary tables. Genes are given as human symbols even where the study used another organism, and not in the table's order.

Genes (32): ABCB4, ADAM22, ARF5, ASB15, CEP128, CROT, DBF4, DMTF1, ELAPOR2, FSCN3, GCC1, GPR37, GRM3, GRM8, GTF2A1, HYAL4, LMOD2, PAX4, POT1, RUNDC3B, SEL1L, SLC25A40, SND1, SPAM1, STEAP1, STEAP4, STON2, TMEM243, TSHR, WASL, ZNF800, ZNF804B
Column: 12864_2020_6872_MOESM3_ESM.xlsx-Sheet1-Additional_File_3_Summary_of_snpEff_annotations_for_indels
Caption: 16 dogs selected for variation in risk and non-risk haplotypes. Sequence capture of the **3**  Additional file 3. Summary of snpEff annotations for indels

Genes (36): ABCB4, ADAM22, ARF5, ASB15, CEP128, CROT, DBF4, DMTF1, ELAPOR2, FSCN3, GCC1, GPR37, GRM3, GRM8, GTF2A1, HYAL4, IMPDH1, LEP, LMOD2, LSM3, PAX4, POT1, PRRT4, RUNDC3B, SEL1L, SND1, SPAM1, SRI, STEAP1, STEAP4, STON2, TMEM229A, TMEM243, WASL, ZNF800, ZNF804B
Column: 12864_2020_6872_MOESM2_ESM.xlsx-Sheet1-Additional_File_2_Summary_of_snpEff_annotations_for_single_nucleotide_variants
Caption: the 3 Mb region on chromosome 8 identified 814 single nucleotide variants (SNVs) and **2**  Additional file 2. Summary of snpEff annotations for single nucleotide variants

Paper: PMC7339439
